Paper: PMC13783042
Source: Rummagene, which extracts columns of genes from supplementary tables. Genes are given as human symbols even where the study used another organism, and not in the table's order.

Column: v1.xml-Table_1-Code
Genes (7): KRT10, KRT4, KRT1, KRT5, KRT9, KRT7, KRT3
